Paper: PMC13499184
Source: Rummagene, which extracts columns of genes from supplementary tables. Genes are given as human symbols even where the study used another organism, and not in the table's order.

Column: mmc3.xlsx-S3_Results_Array_all_Variants-Unnamed_0
Genes (203): GGCX XPNPEP1 SH3BGRL TCOF1 SMAD1 PHF7 MAPK11 SERPINI2 XPR1 TF PCK2 PML CDS1 BRD9 TUT4 TBX15 UBE2Q1 HOXC6 LZTR1 ENTPD7 ASB15 CCDC106 MAP3K7CL HMGB1 ALDH8A1 COL4A2 CADPS CD24 NF2 FCER1G LRTOMT PRRT3 PNPLA4 CRLF2 MORC4 UNC80 LMAN2L SPARC HNF1A DISP1 SSH3 CLEC2D GRAP OSBPL8 MPST CTNNA3 GTF2H1 MBD1 ELOB ZEB1 CHD7 FXYD7 FCGBP EBF2 RIMS2 LRRC19 INTU OR9G1 RPS11 KIDINS220 SWI5 AREL1 CNNM3 PDE1C ARHGAP5 CCN5 ADAMTS15 DNAJC18 PCDHGC5 IFI16 UBALD1 BRCC3 DRC3 NDRG1 TECPR2 FAH SLC36A2 EIF3E CEMIP NPM2 BLOC1S6 CHRM4 TNS2 TSPAN32 AKAP3 STUB1 TSKS RPS19 MLLT10 SPATA31E1 CCNG2 ZDHHC20 SLC12A2 MSANTD4 PAG1 TLE1 APPBP2 DDIT4 RPL7 NCOA7 TCP11L1 TPRG1L KDM5A DPP9 GRIA2 SET ZNF865 CCDC34 KLHL22 PTPRM DCP1B PTBP1 CDH1 MACF1 TENM4 CHIC2 GRK6 CASP9 HAGHL ZNF764 TARS1 TSLIG3B GATA1 SLC7A14 LHX6 PIP4P2 MXD3 SP110 ARID1B FOXO3 COA8 HOXB3 ARB2A CRTC3 SLC36A4 RALGAPA1 TRAF7 RPL23A ZNF462 RPL35 FGF12 PANK4 GPC3 BACH2 JADE3 RBM26 SACK1A HLX CLEC4F PTAR1 ME2 SETBP1 ANGPT2 TCN2 CYP2C8 MED11 TMEM79 RXRB MIA3 PKP4 LRRK2 ESX1 STK25 PARD3B VEGFC TRIM2 METAP1 FBXO30 FSAF1 ARL4C PSMD2 SYTL1 SLC24A1 GPR39 SRD5A1 ZNF30 MID1IP1 DENND2B EXT1 BCAS3 CAPN1 STK17B NWD2 BCL2L12 RXRA SNX13 SLC25A25 MAPKBP1 RILPL1 EIF1 GLB1L2 PSAP CCDC32 LATS2 NADK2 HORMAD2 CZIB SCN1A KLHL23 SMARCD1 OR7G1 UNC5D OSTC
